Paper: PMC6469934
Source: Rummagene, which extracts columns of genes from supplementary tables. Genes are given as human symbols even where the study used another organism, and not in the table's order.

Column: v1.xml-Table_2-Disease
Genes (20): CACNA1G, FGF14, PLD3, GRM1, KCNC3, ITPR1, ELOVL5, PRKCG, TGM6, MME, AFG3L2, PDYN, SPTBN2, FAT2, ELOVL4, TRPC3, TTBK2, EEF2, CCDC88C, TMEM240

Column: v1.xml-Table_2-Gene
Genes (22): EEF2, MME, KCND3, IFRD1, CCDC88C, PLD3, AFG3L2, ELOVL5, CACNA1G, PDYN, TMEM240, TTBK2, ITPR1, TRPC3, PRKCG, ELOVL4, FAT2, KCNC3, SPTBN2, FGF14, TGM6, GRM1
